Paper: PMC9596784
Gene lists read by software from the paper's tables and supplementary files (Rummagene). Names were converted to human gene symbols, whatever the organism studied; row order is not kept.

Column: Table_1.DOCX-1-Name
Caption: Pre-conjugated primary antibodies to CD56 and CD15, CD24, CD29, CD90, CD34, and CD45 (**Supplementary Table 1**)  Click here for additional data file
Genes (13): NTF3, MITF, POU5F1, NGF, RHO, ITGB1, GDNF, SERPINF1, THY1, BDNF, GFAP, VSX2, NCAM1
